Paper: PMC13793288
Gene lists read by software from the paper's tables and supplementary files (Rummagene). Names were converted to human gene symbols, whatever the organism studied; row order is not kept.

Column: 41467_2026_78646_MOESM3_ESM.xlsx-FIMO-tf_name
Genes (17): KLF1 KLF12 KLF14 KLF15 KLF16 KLF5 KLF7 KLF9 PATZ1 PRDM9 RREB1 SP1 SP2 SP4 ZNF148 ZNF281 ZNF460
